Gene lists read by software from the paper's tables and supplementary files (Rummagene). Names were converted to human gene symbols, whatever the organism studied; row order is not kept.

Genes (7): FABP4 IL6 GAPDH ALOX15 CD36 ENPP2 CCL17
Column: ao0c03961.nxml--gene
Caption: primers (Qiagen) or self-designed custom oligonucleotides (Invitrogen) on a Stratagene Mx3005P thermal cycler (see **Table 1**)  Human Primer Sequences and Source of Commercial Primers Used for RT-qPCR AnalysisALOX15CCL17CD36FABP4IL6IL1bPPARgTNFaENPP2GAPDH

Paper: PMC7675540
